Gene lists read by software from the paper's tables and supplementary files (Rummagene). Names were converted to human gene symbols, whatever the organism studied; row order is not kept.

Genes (331): AASS, ABHD17B, ACSF3, ACTG2, ACTL10, ADAMTS12, ADAMTS6, ADAMTSL1, ADCY1, ALDH1A1, ANKDD1B, ANKRD11, ANKRD55, APP, ARHGAP22, ARHGEF10L, ARID1B, ARID3C, ARL15, ARMC7, ATP5PD, AUH, B3GNT9, BCAT1, BCO2, BDNF, BECN1, BLVRA, BRCA1, BRPF3, BTG1, C6orf58, C7orf25, CACNA1S, CADPS2, CAMK4, CAPSL, CASKIN2, CBFB, CCDC152, CCR10, CDC42SE2, CDH8, CDK10, CDR2L, CEMIP2, CENPK, CERT1, CFC1B, CH25H, CHADL, CHMP1A, CHSY3, CLPS, CLTA, CNTNAP1, COASY, CPEB2, CPLANE1, CPNE7, CPZ, CRPPA, CSMD1, CSMD3, CTNND2, CTSV, CYSLTR1, DAAM2, DAPK1, DCAF12, DCTN3, DDX28, DGKB, DGKQ, DLAT, DNAAF1, DNAI1, DNAJB5, DPEP1, DPH5, DUS2, EDIL3, EFHC2, EFNA5, EGFR, EP300, ERBIN, ERCC6L2, ERRFI1, ESRP2, EZH1, FADS6, FAM219A, FAS, FBXL17, FBXL8, FBXO15, FBXO4, FER, FEZF1, FGF10, FHOD3, GALT, GARRE1, GDNF, GGA3, GHR, GLI3, GNAO1, GNE, GPC5, GPR78, GRB2, GRHL3, GRIN2C, HABP4, HAUS6, HECW1, HID1, HMGCR, HMGCS1, HSD17B1, HSDL1, HSF4, IFI35, IFNB1, IFNLR1, IFT140, IGF1, IGSF21, IL18, IL7R, JPT1, KCNRG, KCTD15, KCTD2, KIF18A, KIF21B, KIF24, KIF4A, KLHDC7A, L3MBTL2, LANCL2, LARS1, LHFPL5, LIFR, LIN7B, LIPA, LIX1, LLGL2, LMBRD2, LNPEP, LPCAT2, LRRC18, LRRC2, LSM14A, MAMDC2, MAN2A1, MAP3K1, MAP3K7, MAPK13, MAPK14, MAST4, MBTPS1, MCHR1, MED18, METTL15, MICAL1, MIF4GD, MOCS1, MPLKIP, MPP2, MRPL32, MRPL58, MRPS30, MRPS7, NADK2, NANS, NBR1, NCBP1, NDP, NECAB2, NELL1, NFATC3, NFIL3, NIM1K, NIPAL3, NKAPD1, NLGN4X, NOL6, NPR3, NREP, NTRK2, NTS, NUDT2, NUP155, NUP85, NXNL2, OSGIN1, OSMR, OTOP2, OTOP3, OXCT1, PADI2, PARP8, PDE4D, PDZD11, PEX2, PIH1D2, PIM1, PLA2G15, PLCXD3, PLEKHH3, PLIN2, POC5, POGZ, POLK, PRMT7, PSMA2, PSMC3IP, PSME3, PTAR1, PTCH1, PTPRC, PTPRK, PTPRZ1, PTS, PUDP, PURA, RAMP2, RANBP3L, RANGAP1, RASEF, RASSF9, RCAN3, RCC2, RETREG3, RHOT2, RICTOR, RND2, RNF180, RNF38, ROR2, RPL13, RPL27, RPRD1A, RUNDC1, RYR2, S1PR1, S1PR3, SAXO1, SDHD, SEC61G, SECISBP2, SELENBP1, SELENOP, SEMA4D, SETD9, SH3RF2, SHC3, SIGMAR1, SKP2, SLC12A4, SLC16A12, SLC16A5, SLC1A1, SLC25A19, SLC38A12, SLC38A8, SLC45A1, SLC6A2, SLC7A6OS, SMC5, SMPD2, SMPD3, SOX5, SP4, SPEF2, SPMIP6, SPRYD7, SPTLC1, SREK1, SRPK1, SS18L2, ST8SIA4, STARD4, STK17A, STS, SUMO2, TAF9, TARS1, TBC1D22B, TBC1D5, TCERG1, TDRD7, TEAD3, TEF, THEMIS, TIMM21, TLE1, TLE4, TMC1, TMEM204, TMEM94, TMOD1, TPK1, TRADD, TRIM13, TRIM14, TSEN54, TSNARE1, TSTD2, TUBG2, UBE2R2, USH1G, VAT1, VCP, VOPP1, VSTM4, WDFY4, WDR70, WNK4, XPA, ZACN, ZBTB35, ZC3H7B, ZFAND5, ZFHX4, ZNF367, ZNF385D, ZNF687
Column: 12711_2016_239_MOESM3_ESM.xls-Additional_file_3-Unnamed_3

Paper: PMC5000499
